Paper: PMC4894564
Gene lists read by software from the paper's tables and supplementary files (Rummagene). Names were converted to human gene symbols, whatever the organism studied; row order is not kept.

Column: pone.0156466.s004.docx-0-Animal
Caption: Infusion and inflation testing parameters.k: normalized ocular rigidity as defined in Eq (2); Eye volume: estimated from an ellipsoidal shape with the three diameters matching the axial length, nasal-temporal length, and superior-inferior length in each eye; Rc_15: radial strain in the posterior sclera at 15 mmHg from a baseline of 5 mmHg; Tc_15: tangential strain in the posterior sclera at 15 mmHg from a baseline of 5 mmHg. Missing radial or tangential strain data were due to poor speckle tracking.(DOCX)  Click here for additional data file
Genes (8): ANG, ANXA13, FRZB, HSD11B2, ITM2B, LYVE1, MT3, WWOX
